Paper: PMC9949887
Gene lists read by software from the paper's tables and supplementary files (Rummagene). Names were converted to human gene symbols, whatever the organism studied; row order is not kept.

Column: v1.xml-Table_1-Gene
Genes (6): CHRM2, GABRA3, GAD1, HTR2C, NTRK1, SST
